Paper: PMC7764204
Source: Rummagene, which extracts columns of genes from supplementary tables. Genes are given as human symbols even where the study used another organism, and not in the table's order.

Column: molecules-25-05873.nxml--Formulation_Code
Caption: 0.002 (lower, but acceptable homogeneity, since PDI < 0.5), indicating homogenous populations of vesicles (**Table 3**)  The polydispersity index (PDI), zeta potential (ZP), size increase (%) and trolox equivalent antioxidant capacity (TEAC) loss (%) of the prepared liposomesF1F2F3F4F5F6F7F8F9F10F11F12F13F14F15F16F17F18F19F20
Genes (11): MAMLD1 ATP5PF F7 F3 F5 F8 F2 F11 F10 F12 F9
